Paper: PMC9153155 (part 2 of 2)
Gene lists read by software from the paper's tables and supplementary files (Rummagene). Names were converted to human gene symbols, whatever the organism studied; row order is not kept.

Column: 12915_2022_1321_MOESM7_ESM.xlsx-Sheet1-Unnamed_2
Caption: (ASC), germinal-center B cells (GCB), and transitory cells (TC) (Fig. 3a, b, Additional file **7**)  Additional file 7: Table S5. Differential gene expression of B cell subtypes in sub-clustering
Genes (1849): TMEM259 CYBC1 HCLS1 JMJD1C PPP1R18 MAPK1 CD79B ZDHHC20 CD38 CENPS SH3BP5 H3-3A MT-ND2 SAP30L TP53INP1 ALG5 SLC44A1 REEP5 ACRBP ZBTB48 OGA TXNDC11 CYFIP2 IRGQ CEP192 GEMIN7 GRAMD2B KIF20B TTC39C MGMT SH3BGRL ROCK1 TGFBR2 MFSD6 TMED10 CALM3 MT-CO3 PNRC2 USO1 PPOX HNRNPH3 CXCR4 HPF1 FSAF1 GPR137B HSPB1 LMO4 H2AZ1 POU2AF1 YEATS4 USP36 HSPA4L CBLB ZBED5 CCDC167 HEATR5B WAPL POGZ MLH3 XKRX SPDL1 RPN2 CENPE RBM41 ZNF580 FABP3 UBE2L6 PUM2 SEL1L RCSD1 SS18L2 FYTTD1 RAN CLEC17A SESN1 TMEM156 FKBP11 PIM3 ETS1 PPP1CC EP300 CBLL1 MCL1 RANBP2 MTMR12 ARID2 FOXN3 UBE2E1 UBXN4 SLC15A4 FBH1 NCAPG2 SRSF11 HS3ST1 SAR1A ATF7IP AFTPH DCK CAPZA2 EMC7 RNPS1 DDX46 TNFRSF21 PAPSS1 CCNB1 ARFGAP2 WFDC2 PDCD10 TEX30 LSM6 MBD4 METAP2 LMAN2L LNPEP ARRDC3 SEC61B G2E3 UBE2J1 TM9SF3 OGDH PIM1 LTB SGPL1 ID3 NDFIP1 RBM8A TPX2 PLXNB2 CRHBP RPS2 DDX39B LRCH1 ILF3 EWSR1 LPIN2 SLC61A1 HMGN4 ARPC5 DCP2 FCHSD2 CD37 PTMA PTPRE SERBP1 PLAC8 VIRMA DNMT1 HDAC1 VCP POC1A WDR77 ADNP PCNP NABP1 FAM13B ATP5IF1 CKS1B MANF ZBTB7A MRPL15 MT-ND1 ATP13A2 FICD USP8 ZNF70 ATRX FLNA RPL5 MGA EIF2S1 HYCC1 CNOT4 DCAF11 CARD11 MAEA HHEX DYNLL2 TASOR CDC25B MED15 SLC39A6 NT5C ZFP36L2 BRWD1 TRAF5 IDO1 ENSA CTSZ CENPI SUDS3 NCF4 SPCS1 C1orf174 CD81 NOP53 LCP1 SENP5 APBB1IP TSPAN3 GUCY1B1 DGKZ TM9SF2 TNFRSF13B AQP3 SAMSN1 MTPN SLC39A10 NFKBIZ DHX9 TOPORS ARPC4 REV3L GPANK1 KCNS3 SH3KBP1 SGK1 GFPT1 ANKRD39 POLE4 API5 REL FUS KDM4C SPINT2 DDX6 STAG2 ARL1 UBE2V2 RAD17 TUBA1B WDR91 C11orf58 TCF12 UBLCP1 TMED5 HYOU1 DUSP5 IKZF5 CD99 RAPGEF2 RPL36AL SUSD6 TRPS1 SLBP KATNA1 PHACTR3 TRPV2 PARP1 OGFRL1 SMARCC2 RNF144A ISCU PEA15 WASHC4 CCT5 B3GNT5 DDX17 CDK9 BCAP31 DDOST HMGB1 ASCC3 PRRC2B TMEM258 CBX6 TRIM28 INO80 STXBP2 GNAI2 UCP2 ISG20 HNRNPR AXIN1 BAZ1A ARHGDIB DNM2 PIK3R5 LY86 EXOC2 MTMR14 SNRPF SND1 C12orf57 AURKB CCSAP LGALS3BP GGA2 RALY TAPT1 POU2F2 SRPRA CLINT1 SRRT NOL7 CTR9 BRCA2 BCL7A PDE4B LSM7 TIA1 ARMCX3 RIOX2 HVCN1 UIMC1 ITGB7 ARPC5L SUMF1 MTARC2 TMC6 RNF8 IFITM3 SLC35B1 KIF22 BET1 DAD1 RBBP4 CD86 MROH1 CEBPZ CHST11 NOPCHAP1 PSIP1 DERL1 SNX3 ZNF292 PDCD5 OSBPL8 LRRC59 MED25 GRB2 PIAS2 TRA2B IL10RB NR4A1 ARIH1 TMEM165 SMPD1 NUDCD3 CD44 ATP5MK XTBD1 PFKP TMBIM6 R3HDM1 CCPG1 TRMT1L SAFB PMAIP1 ALYREF STT3B ANAPC16 ZC3H13 JCHAIN MSI2 CKAP2 LYAR PIP4K2A SAMD8 IQGAP1 ZBTB37 CREB1 CD40 ITM2A PIGK C21orf91 SEC63 UHMK1 SEC23B ALG13 ARGLU1 UFM1 RPS27L UBC ATP5MC3 EGR1 NOL9 MID1IP1 ITPRIP AFMID RNPEP SEC62 PPP2R5E MSL2 TBL1XR1 CNPY3 EMB DBNL CENPH BOD1L1 CFD SHPRH HSH2D RPAP2 DSC3 CDK6 MDFIC CSK PRPF40A RBM47 TCF19 RIF1 VPS37B JAML COMMD4 IRF4 TRAM1 GINS2 USP15 OCIAD1 SERINC5 RABAC1 SMC2 DYRK3 SH2B2 TGIF2-RAB5IF RGS1 SETD2 LAPTM5 LMBR1L FUNDC1 PTPN1 CDC42 SSRP1 CNST NAAA SMARCA2 B4GALT1 MIS18A DAPP1 SP110 SRSF9 SF3B2 MISP3 UTRN YWHAQ PPP6R3 PLCG2 IKBKG LRRC45 TOPBP1 CABLES1 KDSR THYN1 MAST4 MT-ND4 UBE4A CAPZB SFPQ PLEKHA2 HPS3 POP7 SASS6 HSPA8 WEE1 RAB2A MT-ND3 BLNK LRPAP1 SHISA2 PDE7A ROMO1 NUSAP1 SUPT20H MT-ND4L TCEANC2 PTPN6 VPS36 SSR3 NFATC1 TPST2 NAT9 PIM2 DENND4A KPNB1 CCT4 SIT1 BLTP3B STARD3NL GNPTAB CACYBP SHARPIN KTN1 FUT8 RICTOR PRKCB NCAPD3 KIFC1 TAB2 SNX13 TBCA PSMA6 GCN1 CD22 DHRS3 SEC11C E2F8 SRSF2 RFC4 SNRPE ZNF24 TM2D2 RHOH BRD4 MYL6 MBNL1 CENPF NTAN1 CSF2RB RAD23A PAIP2 KDM5C HLA-DRA FUCA1 EMP3 EIF4A3 SLC44A2 USF1 RABEP2 NUP153 MCOLN2 CDC27 FANCI RNF19A RILPL2 MND1 DDIT4 HNRNPA1 HTT ETNK1 IGSF8 CEP104 IST1 LAT2 KIF20A RPSA HDAC5 UBE3A SH2D3C CYRIB CDC5L TASL CCDC174 RPA2 NUBP2 RTN4 SON ACTG1 FNDC3A UBAC2 RALGPS2 FAM76B AP1M1 FAM131C SUSD3 IMPDH1 GPR174 CALD1 NIN TMEM263 RRM2B NDUFAF4 ZNF367 ALS2 PPIL2 COLGALT1 INPP5F PJA2 KLHL11 TPR COX8A RMND5B TOP2A NBN MT-ATP6 CSNK1D MAZ EPC1 ERGIC2 DGCR8 NPM1 TMEM255B COX7A2 DIPK1A LMAN2 YLPM1 BRCA1 CLSPN MAGT1 GNA13 MTFR2 LARP4B DUSP22 BICRAL PCNA CFL2 RPL37 IL21R ELL2 FCRL1 PCM1 ELK3 SIL1 SRPRB FAM32A KLF2 INPP5B AP3B1 NEDD9 PNP MYDGF SLC43A2 CBX5 ACP5 HNRNPM HNRNPAB HSPD1 MCM3 CCNG2 EHD3 PBX2 RPRD1A TOP2B KDM1B AFF2 PDIA4 S1PR2 ARPC2 ABCC10 TCF4 PGAP1 TRPM7 ARHGAP35 PNN PIK3R1 UBE2H RSAD2 ZNF644 UCK1 NPY CTSH PPP3CC FHIP2A KIF5B DAPK1 CCR7 SEC24A MARCHF7 KHDRBS1 MOSMO GMNN TRIB1 GIGYF1 COXFA4L3 APOE CLCN3 TUBB2B DDX47 U2SURP CHST2 NCAPH SMG7 E2F2 TMCO1 AGO2 HDGF NUCLEOLIN RNASEH2B ZNF622 SPHK2 NUB1 SERPINE2 PHACTR1 LMF2 POLD1 SDF2L1 SOD1 ERO1B RNF44 HCK ANKRD13A HSPA13 NUBP1 KIF18A SMG1 PRRC2A PARG ERH MS4A1 CEP78 DDX18 HSPA5 OAZ1 RFC1 GTF2H3 KDM7A EIF4G3 ORC1 VAV2 LBH RCAN3 NUCKS1 FCRLA RASGRP1 VAMP8 DGKE HNRNPA3 SGO1 SNW1 KIAA0040 ARHGAP4 COMMD3 USF3 KRCC1 ATAD5 PRP4K STAU2 IL10RA HGS CREBRF BIRC5 CACFD1 PABPC1 UVRAG BACH2 TCF3 LHPP MTA2 LEMD2 UBR5 OSBPL3 COX6A1 HNRNPD KNSTRN RABEP1 CIRBP BRD8 RAD54L NONO PRR11 ELK4 ZNF638 MFN1 GSPT2 KLHL2 SUGP2 KIF4A CORO1A MSL1 UNC50 CALM1 AKAP8L PECAM1 DNAJC1 IL17RA DIAPH3 FES TAF7 BNIP3 PCMT1 XBP1 MAD2L1 MIF SMAP1 CAPN1 TLE3 PSAP TRIM22 ISG15 ARHGEF2 EDEM1 ATP6V1D ALDH18A1 FOXJ3 GLIPR1 ATP2B1 SNX10 HNRNPA2B1 CST7 ARL6IP6 MRPL40 SH3BGRL3 LYN NUFIP2 RHEB MTSS1 CNP CHST15 RBM12 NOC3L ACTR2 PRMT1 ELMO1 STRAP PAK2 NASP PDPK1 MBNL3 ZC3H14 PSMB1 CAMK2D SNX6 NOP56 F5 RGS18 UBE2S TRMO GMPPA NUDT21 PCF11 IL4I1 MTMR1 ADK MBD1 CKAP5 ENO1 TBPL1 RPIA USP45 NKTR HM13 WDR1 SAE1 TFEB CHAF1A EML4 NDUFA6 NCF1 SREBF2 SMC3 CREB3L2 TNFSF10 STT3A APC MSH2 RPS16 WAS INCENP DYNLT1 ARCN1 GAPDH EMP1 MRPL49 PRDX2 STAT1 ZWILCH TMEM59 AP5Z1 LIMD2 UHRF1 NEK2 ITPRID2 AICDA LSM8 ATP2A3 CDCA3 MILR1 IRAG2 NOLC1 MT-ND5 LAG3 CXCR5 ATP2A2 SUGT1 ILF2 TUBB LAX1 CSNK1G2 SLC25A12 BTG2 HLTF HMGA1 POLR2D SRSF5 SCIMP ZFY AHI1 RNF4 NUCB1 SARAF ERLEC1 CEP350 LY75 SF3B6 FBXL5 GTF2IRD1 EPS15 CLK1 CCDC134 KRAS MMP11 PLP2 ARHGAP45 NME1 POLD3 NOSIP UGGT1 SERTAD2 USP10 EGR2 SECISBP2L SPCS3 USP18 HMCES TMED9 MXD3 MAPK13 UBR2 ASF1A ABR RACK1 MDM4 KIF2C CDCA8 MTHFD1 WDR76 SSH1 RPL4 SRSF7 SUMO2 CDK2 TMPO SIAH1 RANBP6 BAD IPO5 HYPK LMTK2 PHF6 SLC38A10 ACSS1 MRPL10 DNAJC9 SLTM PLEKHF2 CEP170 PLEKHF1 TTC14 TNFRSF1B BZW1 SLC25A36 PRXL2B BRD3 BHLHA15 MRPL57 UNC119 GGPS1 GMDS ZGRF1 ATP6V0B MIS18BP1 KDM2A BST2 CHST10 UBXN1 LYST ASPM PPP1R12A CHPF PRPF8 STX7 MPHOSPH9 ASXL2 RBBP7 CD19 PSEN2 METTL21A CDK13 RANBP1 WDR74 YY1 VAMP5 NOTCH2 NMRAL1 DNAJC10 C1orf35 COMMD5 FBXL3 ECPAS NARF ZBTB38 GPX1 SIRT7 NEIL3 CCND3 TPST1 CIT COPS2 MAP4K1 LFNG SPTAN1 CTCF BUB1B KLHL24 MCPH1 TRABD YPEL2 CNOT6L MCM7 SCAP HEXB FAM53B LIN7C ST6GALNAC4 TAGAP VAV1 CEP295 PELP1 FTL CLIC4 ADISSP PHIP ARHGAP30 ZBTB35 RFTN1 PKIA FUNDC2 EIF4A1 NME2 CBR4 ASH1L ADAM19 CTSD PAG1 SLC30A1 AKT2 NFIL3 WIPI1 RELB C12orf75 NCAPH2 MT-CO1 SLC23A2 HERPUD1 ABTB2 ZBTB44 KRR1 GDI2 GPR183 TSPAN14 TCP1 CIP2A SEMA7A HADHB WNK1 JARID2 EXOSC7 SGO2 SUPT16H NUDC EIF3I FCRL3 ABI1 CFAP20DC WDR33 LY6E FAM91A1 KRTCAP2 RAD21 TJP1 TRIM38 TMEM50A CPE SLA2 SNX2 RPS26 HIF1A ENTPD1 SSR1 C3orf38 GTSE1 RCC2 USP6NL CYBB HECTD1 PLK3 OSTC IL6R BAZ2A DBI HDLBP MACO1 MYNN EMC3 UBN1 ARL5B PUM1 LIG3 WWP1 SNX9 PRDM1 NIPBL PSMA7 ASF1B IRF8 H2AC20 DDX39A APPL2 CEP55 FCER2 MCM10 GSTO1 HDAC2 CPEB3 GLA CALR ATXN7L3B CST3 BMP6 CREM AGA REXO2 TNRC6B KCNC3 PI4K2A LSM2 POLH P2RY10 RPS17 RPL3 LIG1 ST3GAL5 SNRPA1 CLDND1 SORL1 PANK2 RAD51 CNR2 DUSP6 KLHL15 SURF4 LENG8 PXMP4 PKM HMGN3 ZFP36L1 RFC3 TMEM154 CDIP1 PFN1 TAF9 WDR82 HELLS GDI1 HSPE1 RAB9A NUPR1 HAPSTR1 FGD3 TMBIM1 SESN3 DNAJB4 DLGAP5 EBF1 CDCA7 NDC80 MDH1 DEPDC1B CFL1 MOSPD1 ATF4 SRSF10 GCNT1 PDIA6 TOB2 CENPA MRPS24 RASGRP2 NFYC VPS13C HES1 CHID1 ACTR3 WHAMM PDCD4 RBM26 STAT2 SF3A3 IRF5 CTBP1 LAPTM4A GHRL CISD2 B2M CD83 TSR1 NT5C2 PGAM2 HLA-DOB CYCS ARID4B DUSP2 TSLIG1 MED1 TMEM248 CKS2 TK1 PRRC2C UBALD2 TGIF1 YWHAH ATF3 CALU LSM14A ARHGDIA LAMP3 CENPN BCL11A HDIP1 NEDD8 CHD2 TNFRSF17 NT5C3B SAP30 EIF3H TPM4 PAX5 GOLGA4 ECT2 GOLGB1 EZH2 YWHAZ RANBP3 SNRPD1 SMARCAD1 GRHPR EVL AK6 NSD2 SPI1 DENND4B DNAJC3 MCM2 FNDC3B NDUFA12 SLC29A1 HBP1 RESF1 ARHGAP9 LMAN1 ARRDC2 RFC2 YIPF2 TMEM39A SEC61A1 SLC1A4 PBRM1 RETREG1 RMI2 SRI MFAP1 M6PR SNRPD3 NEK1 EGFL8 CDS2 RASGRP3 MBD2 SRGN LY96 TNFRSF13C MORF4L2 BUB1 DERL3 FAM76A CD2BP2 KBTBD8 BCAT1 SLC25A24 AKR1B1 PPP2R5A EIF4A2 CDKN3 DAAM1 PTPRJ STK24 PMS2 SYK ESF1 CLIP1 NFKBIA ITGA6 ITM2C PDS5B CCDC181 DNASE2 DUSP4 PBK TXNDC5 FOS LCK TRIM23 H1-4 CERS4 CDKN2C IRF2 AFF1 GCSAM PTBP2 ID1 H1-3 TRIP13 CCR2 ATOSA CELF1 SORBS2 SRRM1 RETREG3 ITGA4 PCED1B KXD1 FMNL3 PTGES3 MED13L SRSF4 CASP10 BATF MGAT4A NUF2 TERF2IP PHC3 ARHGEF12 RTRAF ZNF395 CANX SF3B1 VSIR CYC1 SMIM14 TRIB2 RAC2 TMSB10 C6orf62 PSME1 EDEM2 NUP210 AGO3 DOCK2 QPCTL CD63 VMP1 HMGN2 ATOX1 SLC1A5 THY1 VEZF1 UFL1 STIP1 ABCA3 BBS7 EIF2AK3 BCAP29 POLR2I IK ITM2B ZNRF1 SLC3A2 LY9 SPRING1 NAP1L1 CAMK4 CFLAR SPC24 ACTB CIITA ZRANB2 NUP214 RAB4A USP1 RPA3 ARF4 TAPBP ATP6AP2 SDC1 PPM1G IKZF3 CCM2 CDC6 MTDH POLM PPIB CLGN S100A10 PTK2B NIFK RASA2 BTAF1 LDLRAD4 DUSP11 ITGAM CENPW SLC38A2 INTS1 PDIA5 PRKD3 FKBP4 RPS18 NRIP1 RRBP1 CWC15 CDK4 CDK2AP2 SRP14 IFNGR2 APOA1 WSB1 USP7 DUSP1 UTP3 PRRT1B CHD9 MAP2K3 H2AZ2 CYTH4 TPT1 HNRNPH1 GNG10 NSUN5 GYG1 TLK1 GRIPAP1 NCAPD2 TMEM150B USP24 NCLN SEPTIN11 KMT5A TCEA1 NAPSA CTSC TES DHX36 TMEM123 ZCCHC7 UBE2T BAG2 BRI3 SMC1A PHC2 QTMAN MAP4K4 RPRD1B UBFD1 ZP3 SUCO EXO1 TMED4 LONP2 UBE2C TMED7 PRDX4 CCDC50 CAPNS1 GIT2 SLC50A1 PPP2R1B KDELR2 RAPGEF5 POLR3D CRELD2 BANF1 CSE1L SSX2IP ERAP2 PDIA3 ESCO2 GRK2 LPP ARPC3 CASTOR1 PIN1 MGAT1 SLC25A3 ORC6 SCG5 BAX SSR4 RIN3 SWAP70 MNDA CTSS TAP1 SLC15A2 MNAT1 SRRM2 ITGB2 ETS2 RNASEH2C BBX GORASP2 SASH3 VASP CNN2 ZNF451 EAF2 TMEM131L SBF1 SCAF8 RSBN1L RNF13 BRD9 EDEM3 SEPTIN9 TMEM214 SKIL HDAC9 DNAJA1 DNASE1L1 DENND6B MRPS25 ABLIM1 CAMKK2 PTPRCAP ANKRD10 TCERG1 ARV1 MYBL1 CCNB2 NCAPG CCDC34 ZFAND6 PPP4R2 KLHL18 ZBTB18 TPI1 KCTD20 SEPTIN6 PARVG SNRNP200 CSRP1 LATS1 RPL10 RLF PYCARD CHCHD1 STMN1 TMC8 TPM3 MT-CYB TBC1D10C SSR2 SETD5 KIAA1217 RC3H2 MICU1 METTL8 SHCBP1 BCAS4 MLEC NOP10 IFI44L CEP63 BCL2A1 TMA7 CCNL1 ERP29 HNRNPK APOBEC3B GAPVD1 MT-ND6 DARS1 POLQ IDH2 PPP6R2 PPP2R1A SKA2 PRKCD AP1S2 UNC93B1 ATP5MC1 MEF2C CASP8AP2 HIP1R BUB3 TNPO1 RBM39 RPLP2 TCIRG1 FADS3 LAPTM4B MAP4K2 MCTP2 GNB2 PLEKHA1 RPN1 THOC7 SAFB2 HSPH1 P4HB ABHD17B LEPROTL1 GPSM3 PSENEN TGFBR1 RPS5 VIM IKZF2 NSD1 ELL WAC DUT MCRIP1 CYTIP SMARCA4 LMO7 ANKRD44 SERP1 LSM3 TENT5C ATP5F1A HMGB2 GADD45A CENPM PIK3CG VPS4B SMC4 TARS1 CARNMT1 LAMP2 RASSF2 FAM3C COTL1 LBR ARRB2 LMNB1 MYO1E TFDP2 CHTOP SLC25A5 DYRK1B TYMS ANLN SUPT4H1 FANCD2 TMSB4X TMEM38B TUT4 SAR1B MINK1 CD274 NDUFB9 RBM38 SEC61G HMMR SQSTM1 RAB35 SELENOF CPSF6 TRAM2 PRDX5 PIK3CD KLHL5 CNPY2 TSC22D3 PLAAT3 MLXIP CD79A ATAD2 NT5DC2 ARID1A SELENOS DFFB FERMT3 TWF2 ODF2 CD247 GNG2 LGMN IFI6 NR4A2 SELENOT MT-CO2 RECQL5 NUMA1 INPP5D GINM1 NEK7 CHD3 RBMS1 UBE2W SUZ12 MAPRE2 EIF4ENIF1 CD302 PDK3 NOP58 VRK1 APMAP DENND1B SMC6 BAZ1B NEIL1 MTF2 MAPK4 TMEM238 PIK3AP1 CENPU SPOCK2 KIF11 PIK3CA CDC45 MKNK2 WDR59 TNFAIP8 NREP CGGBP1 ZMYM6 ERP44 SDF4 GMFB RSRP1 U2AF1 ZC3H15 CUL3 SEC24D KIF15 POLG NSMAF POMP CCNB3 COX5A PTPRC CXXC1 CASP3 QSER1 VPREB1 PCLAF FOXO1 MARK2 THUMPD1 TMEM134 BTG1 SYVN1 ACIN1 RCHY1 HNRNPU BRD2 TEC CDT1 EPB41 RBMXL1 AVP PAXBP1 PLOD3 MOV10 SNRK MX1 CDCA5 RGS2 GP2 RAE1 SAMD9 MSH6 TLE4 OXLD1 TMEM131 SLC17A9 ANKRD12 NDUFB4 MYBL2 ERN1 DNAJB9 SMARCB1 RAD51AP1 DNAJB1 SPATA6 RBX1 YTHDC1 NR3C1 UBE2B PPM1F RHOG CCT3 ALOX15 ARID3A PRKAR2B IVNS1ABP SMCHD1 KDELR1 MCM4 NLK MZB1 NANS KDM5A FNBP4 NSD3 BYSL CDCA7L TSPO ESYT2 BPTF LRCH4 G3BP2 UPF1 TAF1D SCAF11 GOLM1 RGS19 STK4 HNRNPDL UAP1 FBXO5 MCM6 KPNA2 UQCC2 BLTP1 CHD7 CPPED1 MOB1A RPL21 POLR2G GSE1 ATP5PB ATAD2B CD69 BCL6 ATP5PF CKAP2L GALNT18 AUP1 GON7 BCL2L1 GOLM2 MELK BCAR3 COBLL1 BLK RACGAP1 CD47 DTX2 COPA PACSIN2 AHCY XPO1 TKT CCT2 EPSTI1 CCNL2 CLPTM1L CDC20 BARD1 ELL3 GPN3 STXBP3 SLAMF7 ARFGAP3 ZC3H12D EAPP RGS13 CCR10

Column: 12915_2022_1321_MOESM10_ESM.xlsx-Sheet1-Unnamed_2
Caption: disentangle the high diversity of T cell subsets. T cells could be separated into **10**  Additional file 10: Table S7. Differential gene expression of T cell subtypes in sub-clustering
Genes (1548): AOAH MAN2A2 YWHAH RUNX3 ATP1B1 JAML PNRC1 ITGA5 SAR1B KIF2C UCHL1 CXCR4 ABTB2 ARL4C RRP15 CXCL10 SMARCA5 RSAD2 RAP1B TLE1 CSRNP1 HERC1 MGST1 RPL23 RHOH CCT5 DHRS3 CYC1 MT-ND6 RAB19 BICC1 ANKS1A SGO1 NUDC TGFB3 SAT1 ACTR2 PCLAF MAX CD63 CCR4 ALDH2 TIMP1 ITGAL NT5E CD44 TRAF3IP3 ALYREF GMFG TNFRSF9 FSCN1 TUBB PDIA3 KLHL8 RNF4 NDUFA10 ARRDC3 RPS17 HES6 PGAM1 APBB1 SH3BGRL PHF21A TXNIP KIT CEP55 ILF2 RGS1 RBM17 FURIN CXCL2 DENND2D ZNF827 RPS26 PRDM1 CALHM6 ITM2C FANCD2 RAB29 TRAF4 MDH1 FKBP5 MCM7 ABLIM1 SNX10 GAB2 NDUFA11 SMCHD1 GATA3 MTHFD1 SLA SAMD3 CD99 PRR5L CRADD MX1 IL7R LRCH1 AGTRAP LTC4S CD3D TBXAS1 RPS3A ZAP70 TNNI2 SLAMF7 NTS CCL3L1 EVL ZNRF1 IFIT1 NFATC2 TIMM9 NUF2 TOP2A KIF20B IZUMO4 ADD3 RABEP1 PIP4K2A PDZD2 ACSF2 TTC3 PELI1 CKAP2 ICA1 GRAMD2B ARL5B NAB1 TMEM134 GSPT2 DEPDC1 FOXS1 MCUB H1-4 LYSMD3 PDXK MYO9B H2AC20 PRKCQ SNRPD3 SATB1 CALM3 UBC ADORA2B MYO5A SF3B1 IL6ST BAZ2B SH3BGRL3 KPNB1 TMEM258 RPL32 ACSL5 NLRC5 CEBPB PPID PRKACB CYTIP IL2RA RARA FRYL SRGN PRF1 LGALS1 ADAM19 RIPOR2 TLE4 CDK6 FABP3 MAD2L2 CASS4 STAT5B PHTF2 IL17F CDK14 ASF1B TMEM50B FER CDC45 SELENOS RBM8A NFKBIA DENND5A SRSF5 IQGAP2 SEPTIN11 CORO1A PTPN18 GALNT7 SURF4 STX11 RIGI RPS6KA3 ITGB1 UGCG CIP2A GLUD1 PPP1R12C GABARAP EVI2B ZNF367 WDR76 TIPARP FGR ANKRD12 TMED5 PARP11 LAT PPM1K ATP2B1 SMIM3 ITGAE SF3B5 CENPH MBOAT2 NPM2 GAS7 SPINT2 GOLIM4 NDUFA1 ELOVL6 RIN3 HAVCR2 NEK6 TCF19 HCLS1 UCHL5 UNC13D TJP1 RPS10-NUDT3 FUT8 TRIM22 IFIT2 RPS6KA1 LSP1 STMN1 KIF22 NKG7 JARID2 NFAT5 RPL11 POLD1 PDCD5 RAN BCL2A1 CKAP5 ANGPT2 CDKN3 BTG2 CREM FASN CCRL2 ADGRG1 TMSB10 AURKAIP1 FAM78A ARID4B NR4A2 RPS6 SOX4 PSTPIP1 RNASEH2B HMGCR HELZ NCAPG FCER1A PLK3 HNRNPU MOB1A MAFG IFNGR2 TENT5C LIMK1 SELL TSPAN5 PPIL4 MVD PFKP INSIG1 ATAD2 CD3E TCF7 NAPSA C21orf91 ST3GAL5 PIM1 NCAPG2 TNFAIP8 IQCE RPL18 SLC35B1 CDT1 ILK RPS23 EZH2 RNF44 ANXA5 NAPEPLD PARP12 PARP1 MT2A AHR NCK2 CENPN H2AZ2 TIAM1 SNRPC PARD3B S100A1 SS18L2 STK4 EZR PDAP1 CPPED1 RACK1 MRPL20 HM13 FBL SESN3 GPCPD1 CDV3 IL10 EIF2S2 ATP5PB DUSP4 FNIP2 SNRPF DLGAP5 ST6GAL1 TSPAN3 CXCR5 RPS16 USP1 RHBDF2 SMAD2 RPL4 PIK3R6 OXCT1 MOV10 ABCC1 TNFSF13B FOXP3 EPB41 TNRC6C MXD3 ETFB KDSR SGK1 RPS12 ZNF683 NCK1 MEF2C CXCL8 SSH1 STK17B MNDA CDCA5 GINS2 CCR5 EMB ALG13 GNA15 BRI3BP KLHL15 CALR CD274 TNFRSF11A BMF ABCF1 ACOT7 PLIN2 RASA1 SERTAD3 TUBA1B THY1 BAZ1B VCL IRF2BP2 PDGFA SMARCA2 GCSAM ETS1 MATK RGS16 EPSTI1 NDC80 RAC1 HNRNPA3 MAGI3 TNFRSF1B CD2 CARHSP1 STAT1 RALY VASP SRPK1 ARHGAP25 ITGA6 CCNL1 LYSMD2 COX5A AKAP9 CMAS VPS35L RPS3 RACGAP1 SH3KBP1 IVNS1ABP SCARB2 DYRK2 CCNB2 GABBR1 SLK HERC2 BRD3 ITGA4 PDCD1 CD28 CKS1B CRTAM RORC MILR1 ATF3 PSMA3 SYK NLRC3 HERC5 FCER1G CCDC50 CD81 DEGS1 PRR5 RNF125 VCP GCNT1 PSMD1 SCIN ARID5B SLCO3A1 CBX5 TESC TBX21 LZTFL1 TMEM97 EEF2 MGAT4B SPTBN1 STAP1 PSMB2 UTP6 TXNDC17 GYPC LYST RPA3 WAS IDH2 PLAGL2 FGD4 LDLRAP1 DYRK1B ITGB2 NSD2 MKNK1 IRF7 ARAP3 PLEK LONRF3 ORC6 SCAPER TTC14 HERPUD2 PITHD1 EPGN RASA3 HPF1 PLAGL1 DNAJB1 SKA2 PBK EIF1 P4HB NONO SLA2 SGO2 MCM3 ARF4 TSPYL2 PRAM1 HNRNPM TIGIT DYNLL1 MRPL58 PRR11 EPHA4 ATP5F1A U2AF1 TMED10 SUSD3 ZCCHC24 NSD3 CAMK4 ASB13 ZKSCAN1 CTLA4 CD8A PDIA4 ST8SIA1 DAPP1 FBXO25 NRIP1 CD109 SRI ABCC5 DGKE GTPBP1 NIBAN1 GCNT4 HNRNPA1 CDH17 CD3G BAZ1A TAPBP UCP2 ARL6IP5 YWHAQ RRBP1 PLXND1 GPD1L GRINA RGS9 TONSL COTL1 TAB2 RPS18 MCOLN2 CSTB UBXN2A CCND3 EGLN3 KLF2 FAM110A RASAL3 TAP1 UTRN UHRF1 FES LAPTM4B CYCS MOB3C GAPDH LACTB GSPT1 UBE2C CDH1 NCAPD3 BLK NDUFC2 RPS27L DNAI7 LIMD2 PTPN22 GZMA SON DGKD PTGER4 ICOS LEF1 CDCA8 RCAN3 PTPN12 VCF1 TSC22D3 DUSP2 TMEM71 ADGRE5 ERH POC1A ACTB SDCBP JCHAIN CCSAP ENTPD6 ATP2A3 COX5B MTERF3 BIRC5 IL2RB CDC25B KLRK1 MID1IP1 PARP8 PDE3B SERHL2 DTYMK ARHGDIA PIK3R1 SERPINB1 RNF149 CYBRD1 IL1R1 ACTG1 EGLN1 ZC3H12D CLCN3 AGFG1 ST3GAL1 SNRPE SMC1A CYS1 UBE2S RFESD PRKAR2B SRRM2 CDK4 KIF15 PTK2B HELLS RNF157 PPIB PFN1 EIF1B ARHGEF3 CNP TGFBR2 JMJD1C PTPN7 CISD3 NOLC1 NDUFV1 MND1 NICOL1 CD84 NDUFS7 P2RY10 REXO2 IL22 LFNG ZFP36 FUNDC1 CD83 NOL9 CDCA3 CD200R1 SH2D2A NXT1 ATP5MK MBOAT7 DPP4 CCR7 NPM3 RBM14 IL6R VAMP8 FYN STAC3 SMC4 TMEM59 TMSB4X TSPAN10 HSPH1 NFIL3 ATP5F1C EDEM3 AP2S1 ORAI1 LSM8 NCR1 RPL5 BUB1 GPR82 LAG3 RPS5 TIMELESS FAM53B ZFPM1 SPG21 MDH2 RFC4 TPD52 SLC39A10 EML4 MX2 PLAC8 POMP AQP3 NDUFS8 AURKB SKAP1 PRKD3 WDR1 MTFR2 IGF2BP2 CCDC69 ITGAM MCM4 CSRP1 RAF1 CD53 SUPT20H UBTD1 ODF2 HSPA5 KIFC1 CAPG CCDC167 TNFSF10 FBXO39 SLC6A6 HMGB2 CALM1 AKAP5 RBM22 CA2 EFHD2 GMPS MRPS25 MORC3 CD74 AHI1 ISG15 PTPRC SOD1 RPL27 TNFRSF4 TRIP11 NR4A3 CENPF DUSP7 CHSY1 CHD7 GLCCI1 NKTR BBS7 RPS21 PMAIP1 ATAD5 RPA1 CCNB1 BIRC3 DDIT4 FGL2 SLC25A5 MGAT5 ATP6V0A1 COX8A RORA SPOCK2 CAVIN3 DAPK2 ERBIN ERMP1 ZMYND11 GPR18 MT-ND2 LYAR LRP1 F2RL1 ARHGAP15 CD151 BACH1 SCN9A MTMR1 CCNG2 GPX1 TRPV2 SEPTIN6 CTSB PTPN4 OTULIN HVCN1 BANF1 ZC3HAV1 ZFAND5 MPP1 SIPA1L1 PLPP1 RHOBTB1 SNRPB2 TET2 PDE1C CHD2 TRAT1 AP3D1 SERPINF1 NDUFC1 RCBTB2 RASSF4 CEP164 PNP CAP1 GPR171 PLD3 LRCH4 HK3 HSPA8 CD38 POLE CNDP2 GLT8D2 CD226 ZC3H12A ATP5PF SERINC5 CLSPN ARID5A LAPTM5 RPS13 RAB12 CXXC5 NCAPD2 MBNL3 CD47 FAM185A BHLHE40 ZNF512B INPP1 SAMD9 SPDL1 KLF3 MED13L CDK2 JAK1 XCL1 RPL22 SLC4A4 RAD21 HSPE1 RPS15 CHD3 SLC9A9 HSPD1 RGS2 SLBP HBEGF TPT1 LAMTOR4 ECM1 MCM6 UBE2L6 HSF4 RAC2 GPR34 MSMO1 GPRC5D UQCRC1 MYO1F PCF11 KRAS LMNB1 TM9SF2 PTPRE COX7A2 ORC1 GPR183 TRIM44 CD40LG ADGRL2 HNRNPLL APPL2 ACTR3 CTSD COXFA4L3 CD9 TYMS AP5Z1 CENPM DCXR PTPN9 TKT LBH RPL21 ST6GALNAC2 VIM RANBP1 TLE5 ZDHHC14 AFAP1L2 ZFAND6 PLVAP TTYH3 ATF6 NR3C1 RB1 CHST7 RFC3 GNG2 WSB1 GADD45B RETREG1 ACADM RAP2B IFNGR1 ENTPD1 KBTBD6 GPR55 STK38 NDUFB7 RHOG IFNG TOX MT-CO1 LRG1 TMX4 AKR1B1 IER5L DDX24 SPC24 SIPA1 NDUFA8 NPL CDKN2C IFIH1 NBR1 RASSF9 SORT1 ATP5IF1 NPM1 SSR4 HSH2D FADS3 HMGA1 ARAP2 SMAP1 RPL8 TUBB2B ID3 SGMS1 S100A13 SLC75A1 S1PR1 APOBEC3B EMP3 NDUFB2 C12orf75 RAB35 MYBL2 SHCBP1 PDCD4 PRPS1 CENPA LAX1 ELL2 DNAJC3 PYGL LITAF TPI1 AGPAT5 IRF1 ACP1 INCENP SH3BP2 DAPL1 CPNE2 HDIP1 NCOA7 OSBPL8 SMPD1 TOX2 SMARCB1 GZMB PSMA6 RGCC MAD2L1 CYTH4 ACAT2 INPP4B RASGEF1A KAT6B EIF3I SCML4 LSM2 TSPAN13 NFKBIB SMURF2 PSMB4 MKNK2 MCM2 RPS9 RNF11 TPM1 RPL3 FABP6 EIF4A1 CDC20 TP53I11 CLEC2B MYC TPM3 GAB3 SCG5 GNAI2 HDGFL3 PCBD2 ZNF831 SLC37A3 CTSC PRKAR1A DBI PNPLA8 PIM3 CENPW DYNLT3 ARPC2 CKS2 ZBTB38 CMTM3 SH2D1A RAP1A FAM20C PVRIG GNLY SPCS3 TRAF3IP2 FASLG CNN2 FDFT1 SLC16A3 DNMT1 PSMB3 TBC1D10C MT-ND3 GNG11 CYP51A1 MOSPD1 NDUFV2 NUFIP2 KLF10 BUB1B APMAP DDX21 ZFP36L1 CBLB NDUFB6 SIGIRR MCM10 CSF1 FAM111A DOCK10 TYROBP BNIP3 UBAC2 NDRG1 BIN1 SAMSN1 CCDC34 OAS2 IER5 ZFP36L2 PSMA7 KIF4A EIF3E ACADVL RPSA FKBP11 IKZF2 GRAP2 HYOU1 RAE1 PNISR VRK1 PSMD14 HNRNPA2B1 IGFBP2 TSPO CD1D RESF1 LPCAT2 SSRP1 DUSP22 NFKB1 ARFGAP3 TXK FOXO3 ATF7IP TIMM8B U2SURP TAF15 TMPO HPSE IL12RB2 RBM38 DUSP5 ABI1 WBP2 NCAPH S1PR5 CORO1B TRPS1 NBN P3H2 NDUFA12 PLCG2 PDK1 CENPQ PPP2R5A MAN2A1 LCN2 NUCKS1 NUSAP1 GNPDA1 RBM5 VPS25 SF3B2 EGR1 H2AZ1 RBPJ CIT RAB27A LTA PTBP3 RGS18 IGF2R CD8B PPP1CC CDK2AP2 ETV6 MISP3 SMARCA4 CFL1 IKZF3 E2F8 JMY SLCO4A1 SAMD11 SERPINI1 NANS STING1 FLNA UCHL3 SH2D3C LY9 ENG RGS19 FAS SLC8A1 NTAN1 SNRPD1 GCHFR HCST TPM4 PCNA SEPTIN1 CAMKK2 PKIG SRRT SKIL ADISSP RPL7 S100A11 TESPA1 SAMHD1 NAA38 TES IL4R DNAJC9 CENPU BST2 ESCO2 RDX RNF19A BRCA2 PKIB PSMD2 MFSD6 KLRB1 PRDM4 MTDH NABP1 HIF1A ZNFX1 RBBP7 PDE4D ID2 PTGDR2 NDFIP1 TUBA4A SNX9 PTPN3 HNRNPD PRELID1 CD5 P2RY14 SLC1A4 HACD4 RASL11A TMEM156 CCT2 ATP5MC1 LCP1 NDEL1 GUK1 ANXA1 DDT CCL5 ATP5MC3 PIK3IP1 CYRIA NEDD4L CAPZA2 ISCU GMNN HMMR TOPBP1 HSPB1 GPR37 CD96 S100A4 CISH HLA-DRA IFI6 TSPAN4 PPP1R16B MGAT4A VPS37B LMO4 CD69 FUNDC2 RPL10 CST7 TMED4 DPY19L3 DUT ANTXR2 IL18R1 GSE1 LAT2 PHACTR2 CST3 EEF1D CDKN1B NCALD FLNB RPL30 ZFR2 ARPC4 GNB1 LY6E IFITM3 GPSM3 NBL1 C1orf21 GSN COMMD6 RPS2 LAP3 QKI FYB1 UBXN11 NFKBIZ TLN1 MOB3A UBALD2 TESK2 GZMK BCL2L11 SEMA6D NDUFS5 TAF1D PKM SIT1 PIK3AP1 SREBF2 ARRB2 RPLP0 RPL34 GLRX3 SF3A3 SERPINB6 UBASH3B HIPK1 TAGAP TK1 METTL8 BUB3 KPNA2 B4GALT1 ST6GALNAC4 GLIPR2 NDUFS6 MDFIC CANX FBXO5 PARP14 LXN RABAC1 IFNAR1 SEMA4D RAD51AP1 CPD LCK SLC4A7 BATF3 LIF GRAMD1B PRDX2 MALT1 EXOC6 TIMM13 SLC3A2 AGAP3 S100A10 CCR9 SUPT16H NAA40 YAP1 CCDC107 ZFAND2A TTF2 GTSE1 ASPM PPCDC CD37 BATF MAF PTPN6 NASP HSPA4L ASAP1 SNTB1 IL21R KDM6B RPS6KA5 STMN3 PLXNC1 TRERF1 ENO1 SMC2 TBC1D2B ADAM12 SLC12A2 EIF3G CASP10 DDX27 CCL4 HMGCS1 SP4 YBX3 EEIG1 FOSL2 PABPC1 HDGF LAMP1 LPGAT1 TMIGD2 ITM2B CXCR3 ANKRD10 DDX39A SPRY1 EOMES ITGB7 SLC25A36 NME2 NDUFA13 RPS7 ICAM1 FRMD4B ZBTB41 HPCAL1 TENT5A CSF2 IL26 FTL TPX2 ADAM10 RAB32 AHCY BCAT1 MAP2K2 RPL17-C18orf32 SAP18 PSMB1 KIFAP3 SKAP2 RILPL2 NUAK2 CORO1C TPP1 RPL35 CD244 TAMALIN P2RY1 CD4 LDLRAD4 LGMN ADCY7 ARRB1 GPR174 OSBPL3 CLINT1 RFC2 PLEKHF1 PTGES3 GZMM SDF2L1 PLEKHG3 MPG MAP3K8 RPS11 OTOP2 RHOQ CEP104 ZWILCH ZBTB16 ARHGDIB PDE4B TNFAIP3 REEP5 OSTF1 SMC6 UBE2T CENPS RPL26 S100A6 IL17A SERPINB9 CD6 NEK7 SMIM19 ELF1 IL23R IFI44L CTSW SGCA DDX5 LTB ZBTB20 SERTAD1 RAPGEFL1 SNRPA1 DNAJC2 GRB2 ESYT2 AICDA BRCA1 RPS4X NDFIP2 F2R NUCLEOLIN MELK MANF NSDHL CTSA RPL9 ARHGAP9 ISG20 MEF2A NME1 LPAR6 FH TNFSF9 DUSP1 VMP1 DDX3X STT3B PCED1B NHERF1 CDC42SE2 MT-ND1 ZEB2 RGS10 HLA-DOB POLR2E PTMA CCNY MAP3K1 ACP5 SMC3 HNRNPAB TNFRSF6B PSMB8 CCND2 TP53INP1 ARHGAP5 PTPMT1 TNFSF14 NFE2L2 ZBTB32 COX17 DENND1B ATRX BCAS2 CRLF3 BCAS4 NT5C TPM2 FOS RPS27A RPA2 TRIB1 MYCBP2 SSB RASGRP2 ARPC3 GON7 SUZ12 NDUFB8 NLRP3 HMGN2 BTG1 MARCHF2 FAM171B NR4A1 H1-3 CAB39 TMEM176B IFT88 DGKA SDF4 CYLD PHF11 EEF1B2 PPP3CA SNTB2 EPHB6 SARNP SMPDL3A MAZ MAT2A GLIPR1 PICALM UQCR10 CACYBP LDHD DARS1 DIDO1 PLAAT3 PSMB7 MRPL11 FLT3LG CLDND1 LSM3 CD52 CD247 SQLE UPP1 ABR TIA1 NUDT21 KIF13B PRDX3 LY96 SELENOP SESN1 RPL6 STAMBPL1 ARL4A
